Paper: PMC11843297
Gene lists read by software from the paper's tables and supplementary files (Rummagene). Names were converted to human gene symbols, whatever the organism studied; row order is not kept.

Column: mmc1.pdf-0-Unnamed_1
Genes (28): CCR7, CXCR3, IL7R, CR2, CCR6, NCAM1, CEACAM8, TIGIT, CD27, KLRB1, CD38, CD19, ENTPD1, IL3RA, FCAR, B3GAT1, SDC1, CD28, ICOS, PTPRC, CD8A, CD4, KLRG1, CCR9, TNFRSF17, CXCR5, TNFRSF13B, CD14
